Paper: PMC4106898
Source: Rummagene, which extracts columns of genes from supplementary tables. Genes are given as human symbols even where the study used another organism, and not in the table's order.

Column: pone.0103033.s003.docx-0-TFs
Caption: in the set of downstream targets of AML1 transcription factor (P value = 3.68E-10) (**Table S2**)  Top 10 enriched transcription factors identified by functional annotation clustering using DAVID database. (DOCX)  Click here for additional data file
Genes (7): FOXD1 GATA1 GFI1 PAX2 RUNX1 SREBF1 SRY

Column: pone.0103033.s002.docx-0-Gene_Symbol
Caption: of copy number of mRNA of indicated genes. The primers used were shown in **Table S1**  Primers of indicated genes used in RT-PCR. (DOCX)  Click here for additional data file
Genes (13): CSF2RA DEGS1 ERBIN GAPDH GBA1 HMGCS1 LDLR LSS LY9 MOAP1 NFE2 SMPD1 SMPD3
